Gene lists read by software from the paper's tables and supplementary files (Rummagene). Names were converted to human gene symbols, whatever the organism studied; row order is not kept.

Genes (66): ACTA2 ADAMTS1 AGGF1 ALDH1A3 AQP1 AR AURKA BCL2 BSG CASP3 CAV1 CCN1 CD276 CDH1 CDH5 CDK5 CEBPD CHEK2 CLDN4 CYLD DKK1 EPHA2 EZH2 FOXM1 FZD2 HDAC3 HSP90AB1 IGF2BP2 IL33 ITGB1 KDM4B LAMTOR5 LEPR LRIG1 MAGEA3 MAP2K7 MEF2C METTL3 MMP14 MMP2 MYC NEU1 NOTCH3 NR3C2 NTN1 PDGFC PLAUR PRKCA PTGS2 PTK2 ROCK1 ROCK2 S1PR1 SERPINB5 SOX7 SRC STAT3 SVIL TWIST2 TYMP UBE2C USF1 ZEB1 ZEB2 ZNF331 ZRANB2
Column: Table2.XLSX-Table_S2_The_differentially_exp-The_differentially_expressed_VM-related_genes_between_BLCA_and_normal_tissues
Caption: Click here for additional data file

Genes (180): ACTA2 ADAMTS1 AGGF1 ALDH1A3 ANTXR1 AQP1 AR AURKA BCAR3 BCL2 BECN1 BMI1 BMP4 BNIP3 BPIFB1 BSG CASP3 CAV1 CCN1 CD177 CD276 CD36 CD44 CD82 CDH1 CDH2 CDH5 CDK5 CEACAM1 CEACAM6 CEBPD CHEK2 CHI3L1 CIP2A CLDN15 CLDN4 CYLD DDAH1 DEPTOR DKK1 DLL1 DLL3 DLL4 DSG2 EDN1 EGF ENG EPAS1 EPHA2 EPO EPOR ERBB2 ESR2 EZH2 F2 F2R FGFR2 FLT1 FN1 FOXK1 FOXM1 FOXQ1 FZD2 HDAC3 HGF HIF1A HMGA2 HNRNPD HSP90AB1 IDO1 IGF2BP2 IGFBP2 IL17F IL1B IL33 IRX1 ITGB1 JAG1 JAG2 KDM4B KDR L2HGDH LAMC2 LAMTOR5 LEPR LGALS1 LGALS3 LGR5 LOXL2 LRIG1 MACC1 MAGEA3 MAP1LC3A MAP2K7 MAPK1 MEF2C METTL3 MMP13 MMP14 MMP2 MMP9 MTDH MYC MYH9 MYOF NDRG1 NEU1 NGFR NHERF1 NODAL NOTCH1 NOTCH3 NOTCH4 NOX4 NR2C2 NR3C2 NRP1 NTN1 NUPR1 PABPC5 PARP1 PDGFC PDGFRB PIGF PIK3CA PLAUR POU5F1 PPARG PRDX2 PRKCA PROM1 PRR4 PTEN PTGS2 PTK2 RHOC ROCK1 ROCK2 RUNX2 S1PR1 SDC1 SEMA4D SERPINB5 SNAI1 SNAI2 SOX2 SOX7 SPHK1 SPP1 SRC STAT3 SVIL TFPI TFPI2 TGFB1 TIAM1 TLR3 TM4SF5 TNC TP53INP1 TWIST1 TWIST2 TXNDC5 TYMP UBE2C UBE2I USF1 USP44 VEGFA VIM WNT3A WNT5A WNT7A WT1 XAF1 YAP1 ZEB1 ZEB2 ZNF331 ZRANB2
Column: Table1.XLSX-VM_related_genes-VM_related_genes
Caption: Click here for additional data file

Paper: PMC10184144
